Paper: PMC9499471
Gene lists read by software from the paper's tables and supplementary files (Rummagene). Names were converted to human gene symbols, whatever the organism studied; row order is not kept.

Column: ijms-23-10419.nxml--Cluster; ijms-23-10419.nxml--Unnamed_0
Caption: retina [88] as a reference. CELL-ID annotated only five cells as microglia in R1 (**Table 2**)  Number of cells in each RPE cluster identified as melanocyte and microglial cell types using CELL-IDClusterC1C2C3C4C5C6
Genes (5): C3, C6, C5, C2, C4A
